Paper: PMC11787384
Gene lists read by software from the paper's tables and supplementary files (Rummagene). Names were converted to human gene symbols, whatever the organism studied; row order is not kept.

Column: 41467_2025_56440_MOESM4_ESM.xlsx-Supplementary_Fig_6-Supplementary_Fig_6a
Genes (6): ARG1 CD163 CD86 IL10 NOS2 TNF
